Paper: PMC6462032
Source: Rummagene, which extracts columns of genes from supplementary tables. Genes are given as human symbols even where the study used another organism, and not in the table's order.

Column: 41416_2019_415_MOESM6_ESM.docx-0-gene
Caption: or amplification was detected in 20 of the 91 tumours (22%). A total of 1**4**  Supplementary Table 4
Genes (17): PIK3CA, VHL, RB1, TP53, NRAS, ERBB2, APC, KRAS, SMAD4, STK11, FBXW7, BRAF, HNF1A, FGFR2, SMARCB1, CDKN2A, PTEN

Column: 41416_2019_415_MOESM3_ESM.docx-0-Antibody
Caption: having (i) positive staining for CK20 or CDX2 or MUC2 and negative staining for MUC**1**  Supplementary Table 1
Genes (9): MSH2, MUC5AC, MLH1, MSH6, KRT7, MUC2, MUC1, CDX2, PMS2
